Paper: PMC11895157
Source: Rummagene, which extracts columns of genes from supplementary tables. Genes are given as human symbols even where the study used another organism, and not in the table's order.

Column: 12876_2025_3716_MOESM1_ESM.docx-0-ID
Genes (6): RORA, CD2, RGS1, HLA-DRA, CD9, ANXA2

Column: 12876_2025_3716_MOESM1_ESM.docx-1-Gene
Genes (57): CTLA4, FAT1, TFF3, RGCC, DUSP2, LTB, TNFAIP3, FXYD3, PBXIP1, BTG1, IRF1, ANKRD12, TMEM176A, CREM, CHCHD10, HLA-DPA1, SPOCK2, CD3G, TST, SPINT1, APBB1IP, CD3D, CD2, IKZF1, SARAF, PTPRC, IL7R, MISP, RORA, KLRB1, SPTBN1, CNOT6L, SAMSN1, CD7, FYB1, HLA-DPB1, CD69, ICOS, MPST, DSC2, CTNND1, DST, CYTIP, DNAJA1, BCL11B, GPX2, CCR7, CD3E, CXCR4, CKB, DSP, FXYD5, HSP90AA1, TSC22D3, RGS1, NCOR2, GOLM1

Column: 12876_2025_3716_MOESM1_ESM.docx-1-Gene_1
Genes (60): ETS2, S100A14, GPR171, TIGIT, CES2, EIF1, RASGRP1, GLUL, LYZ, S100A13, DDX5, RPL39, PLAAT4, ZFP36L2, ZC3HAV1, SRGN, RAC2, ETS1, ITM2A, CD24, GPR183, ADIRF, TGFBI, ZNF331, ITK, LCK, TIMP2, DNAJB1, GMFG, CEBPD, STK17B, CD48, CD52, RPS25, TXN, PIK3IP1, HCST, FYN, SOCS1, FCGBP, S100A4, RPS27A, FAM3D, HSPA8, ARHGDIB, JUNB, ITGA6, SERINC2, ATP1B1, SKAP1, SMAP2, GIMAP7, SELENOP, H1-0, CLEC2D, H2AZ1, CD247, ARL4C, DSTN, B2M

Column: 12876_2025_3716_MOESM1_ESM.docx-1-Gene_2
Genes (59): APP, DOK2, PSAP, LGALS3BP, CTSZ, ST14, RPS15A, S100A16, ANXA1, RPL19, EMB, RPLP1, LGALS1, YBX3, MGLL, PIGR, CELF2, PDLIM1, CDH17, PDCD4, LCN2, JCHAIN, EMP2, CRYBG1, STK4, KLF4, TAGAP, RPS27, JUND, FKBP2, STK17A, ALDH2, RPS4Y1, TMSB4X, RPL30, RRBP1, RPL10, ID1, SLC12A2, TMEM176B, ANXA2, ITM2C, PPP1R2, RPS3A, TSC22D1, SLA, CAMK2N1, FNBP1, FCGRT, VEGFA, RPS13, FKBP5, TIMP1, TPM1, CD6, BTG3, RPS12, SLC44A4, RPSA

Column: 12876_2025_3716_MOESM1_ESM.docx-1-Gene_3
Genes (59): IKZF3, YPEL5, CACYBP, INSR, CD9, HLA-DRB1, GOLIM4, KRT18, GSTP1, DSG2, LGALS4, KRT19, LDHB, CDKN1B, EPCAM, HES1, TMEM54, GSN, ID2, CD74, UBE2S, IER3, RBM47, SMIM22, SSR4, ELF3, S100A10, SOX4, TSPAN1, CLDN3, GRN, FABP1, RUNX3, TXNIP, TSPAN8, RHOB, CLDN4, TCF7L2, CD63, PHGR1, RNF19A, GLIPR1, G3BP2, LGALS3, MUC13, HSP90AB1, RHOH, S100A6, KRT8, AGR2, KLF5, FTL, HLA-DRA, IFITM3, CDC42EP5, MARCKS, ARID5B, DUSP4, IFI27

Column: 12876_2025_3716_MOESM1_ESM.docx-2-Gene
Genes (46): CD3D, TCF4, PPIB, CD59, RORA, C1R, NCOR2, TGFBI, COL5A1, APOE, IL7R, LTB, GLUL, THY1, GSN, FN1, CD2, MXRA8, RGS1, CD3E, HTRA1, CST3, PCOLCE, THBS2, SPOCK2, CALD1, CD151, BEX3, CCN2, GRN, C1S, CD63, MFGE8, NBL1, LGALS1, ANXA5, TIMP1, SPARC, SERPINF1, SPP1, LYZ, LAPTM4A, TSC22D3, PSAP, IGFBP7, CTSB

Column: 12876_2025_3716_MOESM1_ESM.docx-2-Gene_1
Genes (41): FABP1, S100A16, PMP22, MMP14, POSTN, CTSD, BGN, PIK3IP1, MARCKS, PRSS23, NNMT, VKORC1, HSPB1, HLA-DRA, THBS1, CCN1, HSPG2, CCDC80, GPNMB, COL6A2, SERPINH1, CAVIN1, CALU, CD9, HLA-DMA, COL3A1, MYL9, MT1E, COL1A1, CTSK, TPM4, TNFRSF12A, HSP90B1, COL12A1, LMNA, IGFBP6, SULF1, RAB31, COL1A2, TIMP2, CD7

Column: 12876_2025_3716_MOESM1_ESM.docx-2-Gene_2
Genes (46): LUM, APP, TM4SF1, SFRP2, BTG1, RARRES2, MDK, TCEAL9, AEBP1, CTHRC1, IGFBP4, IGFBP3, SLA, CNN3, ID3, HLA-DPA1, IFITM3, CYTIP, IL2RG, GNG11, ANXA2, SPARCL1, ACTA2, JCHAIN, COL6A1, HLA-DPB1, SPON2, FBLN1, SERPING1, BIRC3, PDLIM7, CRIP2, PPIC, LCK, INHBA, RAB13, SDC2, TAGLN, BATF, TUBA1A, MMP2, HLA-DQA1, ZFP36L2, HLA-DRB1, CAV1, S100A13

Column: 12876_2025_3716_MOESM1_ESM.docx-2-Gene_3
Genes (43): COL4A2, CLEC11A, ACTN1, SELENOM, CAVIN3, NUPR1, CD68, SERPINE1, MMP7, HLA-DQB1, ITGB1, C3, CD74, TIMP3, SOD2, EMP1, CD24, LGALS4, VIM, TPM2, EFEMP2, MT2A, ID1, TNFRSF4, FYB1, ADIRF, NPC2, FSTL1, COL4A1, DCN, VCAN, COL6A3, TMEM176B, MGP, DEPP1, FTL, IL32, TPM1, IGFBP5, COL5A2, KLRB1, TNFRSF18, A2M

Column: 12876_2025_3716_MOESM1_ESM.docx-3-Gene
Genes (14): LGALS1, LGALS4, RORA, CD3D, SPOCK2, RGS1, CD2, NCOR2, LTB, CD3E, LYZ, CD63, TSC22D3, IL7R

Column: 12876_2025_3716_MOESM1_ESM.docx-3-Gene_1
Genes (12): CD74, CD9, HLA-DRA, TIMP2, GSN, FABP1, CD7, PSAP, TIMP1, GRN, MARCKS, JCHAIN

Column: 12876_2025_3716_MOESM1_ESM.docx-3-Gene_2
Genes (12): TGFBI, PIK3IP1, APP, ZFP36L2, GLUL, KLRB1, LCK, TPM1, S100A13, HLA-DPA1, ANXA2, HLA-DPB1

Column: 12876_2025_3716_MOESM1_ESM.docx-3-Gene_3
Genes (10): ID1, CD24, SLA, BTG1, IFITM3, S100A16, ADIRF, TMEM176B, CYTIP, FTL

Column: 12876_2025_3716_MOESM2_ESM.xlsx-GSE166655cellMarkers-gene
Genes (867): LDHA, PPP1R16A, PPP1R15A, TMC5, TPP1, TP53I3, PCK1, LYN, OLFM4, FOXP1, BCL2A1, CDKN1B, HINT1, RRBP1, ARHGDIB, CD68, BTG3, SYTL3, KYNU, SLC67A1, TMEM176B, STXBP6, ARHGAP9, SEC11C, CD74, ENO1, IVNS1ABP, VAMP8, HLA-DPB1, ID1, UGT2B17, CD24, MNDA, NINJ1, PKM, PRDX1, VCAN, MUC13, CA2, KIF5B, FNBP1, MGAT4B, HLA-DPA1, RGS1, LSP1, DST, CEBPD, SKIL, B4GALT5, STK17A, SLC6A8, NUPR1, CKB, SLC44A4, CCL3L1, PTPRC, CD84, ENG, NR4A3, AKR1C3, EMB, H3-3B, CRTAM, HLA-C, MDK, MLXIP, S100A11, CD44, DEK, CTTN, SLC45A3, SELENBP1, PARP8, A2M, DLC1, KLK1, AREG, IRF2BP2, ITK, RPLP1, MLPH, GZMK, ZNF331, HES1, SPI1, CD7, GOLIM4, NCF2, IRAK3, CTSA, ARID5B, PIP4K2A, PFKL, GATA2, LCN2, PECAM1, EVL, TNFRSF17, HNF4A, GM2A, LIPA, CLEC4E, RORA, APOBEC3G, EZR, EMP2, CTSH, ZFP36, CLEC2D, LTB, PLA2G2A, RPS4Y1, IQGAP1, IER5, IGSF6, INSR, MZB1, MAP7, ZBTB1, RGS10, STAB1, CD3D, BANK1, ACSL1, G0S2, PIM2, NRP1, APOE, VWA5A, FTH1, ITM2B, VSIG2, KLF4, CXCL2, HEXIM1, SPP1, PLA2G7, MT1G, CXCR4, TIMP2, DUSP6, CDHR5, ITGA6, CSTB, TXN, HSP90B1, S100P, PHF20, CD63, TNFRSF1B, FDX1, GYPC, FCGBP, FOSL2, CLTB, SYAP1, APOC1, COL17A1, B2M, PSAP, OGFRL1, DSC2, STX11, EFHD2, ARRB2, RPS27, ELL2, RPL19, RPSA, ROCK2, CCL4, DOK2, NFKB1, MSN, CXCL8, FUT3, CKLF, CPEB4, RHOG, PPP1R2, PRDX5, ATP6V1F, HSP90AB1, CD81, HLA-DQB1, PLCB4, CTLA4, MYL12A, ETS1, PDLIM1, DDR1, HDC, AKAP13, EMP1, SCNN1A, FYB1, MS4A6A, SERPINA1, ICOS, ATP5F1D, ITM2C, FPR1, HLA-DRA, GLIPR1, CSF2RB, PEA15, EGR1, RNF125, LMO4, TIGIT, TMEM176A, SPATS2L, S100A13, PPIF, NR4A1, KLF2, ARL4C, IGFBP4, SLC2A3, LCK, CBLB, FOSB, GALNT6, TAGAP, IFNG, STK17B, CCL5, SERINC2, SOD2, LACTB, AGR3, IER3, ERN2, TFF3, GK, CD82, ZKSCAN1, BMP2K, FKBP5, RPL30, CXCL3, ACTN4, PRSS3, DSG2, FCGR3A, SELENOW, CD79B, OLR1, DERL3, LGALS3BP, COX6B1, PRF1, GPR183, CCL4L2, EPS8L2, SERPINB1, CDH1, ZNF703, CGN, HSPA1B, C1QB, NDUFB7, RNF213, MSRA, CD53, HOPX, SPINT1, ELF3, RHEX, DDX5, CLEC2B, MUC12, DSTN, PIGR, CELF2, MACROH2A1, SDC4, CNOT6L, EHF, HSD11B2, MYADM, TSPO, TUBA1A, HCLS1, GNG12, EMILIN2, ITGAX, GDF15, CTNNA1, SLC7A5, UBE2J1, SLC40A1, CLDN4, CAMK2N1, TUBA4A, TMPRSS4, MYO1D, REG4, SPTBN1, RAC1, MUC2, RPS15A, TSPAN3, CEBPB, LST1, RASSF7, HSPA1A, KCTD12, CXCL16, CD96, TPM1, JUND, CDX2, CSF1R, LAT2, PDE4D, TMEM238, ACTN1, TM9SF3, BTG1, TYMP, GZMA, MAFB, CSF1, CD14, IFNGR1, CPVL, CYTIP, ETFB, DUSP1, TTYH3, CCR7, CD3G, SMYD3, LMO7, DGAT1, HLA-A, ZFP36L2, NFIL3, MVP, IKZF3, UBE2S, RABL6, SELENOK, NBL1, ATP5MC3, SOX4, GPRC5A, AOC1, LPP, TMPRSS2, LIMA1, CLIC1, ALDH2, BTK, SH3BP5, BAIAP2L1, PLAAT4, C5AR1, EFNB2, KRT8, LYZ, CCND2, HSPB1, TENT5C, PAXX, ADCYAP1, RPL23, C1orf162, HPGD, GPSM3, SOX9, RASSF4, CCL3, LGMN, GMDS, IL1RN, PTPRE, MFSD1, CACYBP, H2AJ, FTL, ADA2, HIF1A, ABCA1, CD79A, GNLY, VMP1, ARHGEF6, KDM6B, ABL2, SMAP2, RND3, BACE2, PRDX4, NFKBIA, NDUFS5, SDCBP2, TMEM45B, CD46, ACTG1, FGL2, PPP1R1B, ADRB2, ACSL4, CMC1, RAB32, DDIT4, CD163, LPCAT2, CCL20, FERMT1, RAB31, SRI, MYL6, NFKBIZ, KRT19, IL18, PPDPF, ASAH1, PIK3IP1, CD69, LAMP1, RPL36AL, CLEC7A, MGLL, DDX3X, SEMA3B, ATP1B3, TIMM13, PTGS2, EVI2B, GRINA, SLC38A1, RNF144B, GCSAML, LLGL2, PMEPA1, SH3BGRL3, SLCO2B1, ADM, RAB27A, CST7, ISG20, AMN, CYRIA, TPI1, CTSL, PDCD4, MYO6, ACTB, JCHAIN, XBP1, MS4A7, ACOT7, IL33R, LGALS4, COX7B, FAM3D, IKZF1, CD2, SIRPA, TMEM54, NSMCE1, EFNA1, LAPTM4A, RPS12, RPS25, SLC16A10, RNF19A, C12orf57, SEPTIN7, ALAS1, NLRP3, GFPT1, ANXA2, CD48, TST, TRIM2, UQCRQ, SPCS2, RPS27A, FABP5, MYO7B, VIL1, GADD45B, S100A4, RGCC, EIF1, RHOH, FKBP11, SLC8A1, GSTP1, LYL1, TPSAB1, PIK3R1, SERPINB6, TNFAIP2, MYL12B, PLAC8, PRDM1, AKNA, S100A6, LIMS1, SOCS3, SHROOM3, ANXA11, AGR2, MITF, BCL11B, TSC22D3, POU2AF1, CD86, GNS, PLEC, C3AR1, IFITM3, FRYL, PDE4B, ELOB, TCEA3, SPINK1, GPR15LG, BICDL2, TSPAN8, FXYD3, NR4A2, NKG7, DUSP2, FCER1A, APP, IDS, TMSB10, ACADS, TPM2, JUNB, MAPK3, VIM, ARGLU1, ITPRID2, RNF130, SCP2, HLA-DRB1, HLA-DMB, PLXDC2, HSP90AA1, MYH9, PHGR1, AKAP12, SELENOP, MS4A4A, HPGDS, GGT6, TCIM, UACA, MRC1, PLS1, ADIRF, INF2, GRN, HSPH1, TMC4, SSR4, LGALS3, EPCAM, H2AZ1, GLUL, CPA3, IL18R1, PERP, RILPL2, IRF1, UBB, RTN4, SAT1, PBXIP1, ITGAL, C1QC, REL, ST6GALNAC1, RARRES1, ARL14, TIMP1, HSPA6, MISP, LITAF, RPL5, CD93, IGFBP2, TAMALIN, TSC22D1, ICAM1, CD27, CLU, THBS1, EPS8, PNRC1, TFF1, MT2A, ETS2, RPL10, RHOB, EMP3, HBEGF, TMSB4X, TSC22D2, TCF7L2, RHBDD2, RNASE1, GPR171, ANXA1, PRSS8, ITGA1, FCGRT, EPS8L3, GSN, HCST, ATP5ME, S100A9, CRYBG1, RNASE6, KRT1, HEPH, FABP1, ETHE1, CAPG, ZC3HAV1, MPST, CD52, IL1B, CTNND1, HLA-DRB5, TCF4, COTL1, PRNP, CTSC, GZMB, LSR, DSP, PHACTR1, BHLHE40, PPT1, RAB8B, CHCHD10, SDCBP, LDHB, HSPA8, SYNE2, S100A16, HLA-DMA, LEO1, CD83, XCL2, RBM47, CYC1, CAPZB, KLRD1, JUP, FUNDC2, DNAJA1, FKBP2, NICOL1, ETNK1, SOD3, CTSG, TESPA1, ID3, RPS13, GAPDH, SGK1, DUSP10, CSTA, LGALS1, RASSF5, RGS13, ATP8B1, HLA-DQA1, TNFAIP3, SKAP1, USH1C, THBD, LTC4S, CAVIN2, FPR3, AIF1, CORO1A, FAT1, NR2F6, ALOX5, CDH17, ANKRD12, PTMS, VEGFA, BST2, DNAJB1, MAOB, LCP1, SPOCK2, EPAS1, NET1, DHRS11, YBX3, MS4A2, ARHGAP18, YPEL5, PHLDA1, RPL39, DUSP4, METRNL, ADGRE5, HERPUD1, PLIN2, CD3E, ST14, SPINK4, IFI27, PTGS1, ANXA5, WIPF1, TNFSF13B, CTTNBP2, GPR65, GMFG, APLP2, FLNB, PFN1, RHOC, CA12, CTNNBL1, CLDN3, ITGB2, TXNIP, CD37, MARCKS, C1QA, CREM, CDX1, GPNMB, SAMHD1, IRS2, PLPP2, CDC42EP5, RGS2, H1-0, AQP9, LYAR, PKP3, TGFBI, MATK, TNFAIP8, SEC11A, RASGRP1, ALDH1A1, MGAT1, KLF5, RAC2, ISG15, KLRB1, IL2RB, GOLM1, GTF2B, SLA, ACADVL, RAB11FIP1, LILRB2, CYBB, LAPTM5, CTSZ, ALOX5AP, VSIG4, S100A8, FXYD5, COX6C, CYP3A5, SRGN, SAMSN1, KRT20, ATP6V0B, ACP5, UGDH, KRT18, CTSW, BSG, MAL2, COX5B, SOCS1, FYN, BASP1, CEACAM6, FCER1G, TYROBP, SMIM1, CD8A, GPX2, BEX4, ITM2A, PGK1, IL7R, CD9, LAT, MYH14, CTSS, ABCC3, ATP6AP2, SNX10, CES2, NCOR2, ABHD2, YWHAB, KIT, HMGCS2, G3BP2, MT1E, GZMH, TSPAN1, PSMB9, PPA1, SFN, CCND1, PTPRF, LMNA, EREG, CD6, FERMT2, SERPINB9, CAST, UQCRC1, MPEG1, SARAF, STK4, ASS1, SMIM22, HMOX1, CD2AP, FHL2, TNFSF10, GCC2, MT1X, SLC20A1, CD247, ID2, ATP1B1, GZMM, NAMPT, GSTO1, MUC4, PHLDA2, PLEK, APBB1IP, SRSF2, GIMAP7, RPS3A, S100A14, CISD3, POF1B, PTPN22, PLAUR, CEMIP2, SLC12A2, GPA33, ANXA4, SLC7A7, S100A10, RUNX3, SLC18A2, GNAI2, CEACAM1

Column: 12876_2025_3716_MOESM2_ESM.xlsx-GSE144375cellMarkers-gene
Genes (657): RGS2, FXYD5, BATF, MXRA5, GUCY1A1, FCGR2A, EID1, GGT5, ADAMDEC1, SPP1, ALOX5, TPT1, RTN4, TUBA1B, PHGR1, CCL2, SMIM14, NCOR2, F3, DCN, CTSZ, MATK, GPR183, SELENOP, MYL9, TPI1, COL6A1, INHBA, FCER1G, RPS29, PLS3, CD52, PLAT, HSP90B1, CAVIN3, LTC4S, SRPX, PTGS1, FTH1, BTK, S100A11, CALB2, SAMD3, EPAS1, S100A9, PRSS23, CD59, JCHAIN, LMCD1, ID2, CD79B, RARRES2, PLAU, LAPTM4A, LCN2, LOXL1, RNASE6, FABP5, DOK2, FBLN1, RCN3, HLA-F, FLNA, XBP1, TCF21, ISLR, CD19, PRF1, RAC2, POSTN, VIM, MARCKSL1, COMP, ID3, MARCKS, CPM, LTB, CD53, SLC18A2, CTSK, SFRP4, CPE, KDELR2, TM4SF1, IGFBP3, KRT18, MS4A2, CD2, COL15A1, TAGLN2, RAB27B, COL5A1, CDH11, PECAM1, RAB31, UBB, FCRLA, KRT19, MAFB, MAML1, PLPP1, ITGA5, PPP2R5C, CLIC4, GSN, CST4, ITGBL1, PTGDS, FGF7, KRT8, RGS1, TUBA1A, MT1X, PDGFRB, MFAP2, LGALS3BP, SPOCK2, ARHGEF6, MFGE8, RUNX3, LCP1, CKLF, SERPING1, TFF3, B2M, POU2F2, FHL2, UCP2, TMEM98, ALOX5AP, GIMAP4, TNFRSF12A, GNLY, C1orf162, TXNIP, GLUL, DKK3, HLA-DMB, CXCR4, ANGPTL2, DPT, MNDA, DPYSL3, STK17A, CD3E, NSMCE1, RPS10, TNC, RPLP0, CD151, IFITM3, C1R, APOBEC3G, CD3D, ETS1, TESPA1, CTSF, SOCS1, ENG, ID1, OLFML3, SSR4, CALM1, TIMP2, PDGFRA, ANXA5, JUN, HYAL2, FAP, LSP1, SLC26A2, BLK, TSC22D3, TMEM176A, EMP1, NBL1, GZMM, TNFRSF18, IL33R, TNFRSF4, SULF1, CCL11, KLRG1, AKAP12, ACSL4, CD22, HEG1, HDC, NPC2, SH3BGRL3, CXCL14, RHOC, TGFB1I1, C1QB, GREM1, PCBP1, TPM1, AEBP1, LST1, MIF, HLA-DPA1, SDC2, VWA5A, CD9, IFI27, CERCAM, TUBB, FBN1, MGST3, ZFP36, EVL, AP2S1, SMYD3, ITM2B, MYL6, COL11A1, MMP14, CCN1, NR4A1, CD14, RAB33A, HLA-DMA, OCIAD2, CTSG, CD8B, CCDC80, PDGFRL, MMP7, TNFAIP3, TPM4, PDLIM5, ANXA2, CD68, CD48, CATSPER1, BEX3, GAS1, RENBP, GSTP1, DEPP1, CD24, LYZ, RHOH, EVI2B, SERPINE2, LCK, PDLIM1, IGFBP4, CCN2, IGSF6, ITGB1, HSPG2, ENO1, CXCR3, CALU, SPARC, TYMP, LTBP4, DSTN, MMP23B, CST1, PLAAT4, G0S2, PXDN, LAG3, SERPINA1, FN1, RHEX, NHERF2, PLOD2, AREG, RARRES1, C7, CYBRD1, MFAP4, COX7A1, TIMP3, LIMA1, BIRC3, PDPN, ATF3, HLA-DQA1, SSPN, TAGLN, KLRB1, MS4A4A, RNASE1, SERPINF1, BANK1, CAPG, GIMAP7, CLU, PIK3IP1, SPARCL1, FCER1A, FKBP10, CORO1A, LDHA, CNRIP1, HCFC1R1, FBP1, APOE, TRAT1, MRC2, CST3, PTGS2, TCEAL9, TSHZ2, BLVRB, CSTB, SOD3, NFIA, SEC61G, CD99, VWF, SPINT2, SPI1, CCL3, BTG1, CD7, FABP1, PDLIM7, GZMH, PYHIN1, RAMP2, HLA-DPB1, SEC11C, GRAP2, CST7, COL10A1, DERL3, NKG7, CMC1, SRGN, GRN, C1QTNF3, IL2RG, C3, COL6A3, ACTG1, SLC45A3, MMP2, SELENOW, AIF1, TIMP1, EMILIN1, RORA, CD79A, FSTL1, ITGB2, MT1E, MXRA8, CHRDL1, TRAF3IP3, GALC, GPX3, CHPF, STEAP1, THY1, PHLDA1, CD74, PLTP, PPIC, HLA-C, RNF213, CTSC, CCN5, CSTA, HLA-DQB1, KCNH2, SAT1, LYAR, FBLN2, CPA3, HTRA1, MYH9, TPSB2, ARHGDIB, RPS27, KLRD1, F2R, C19orf33, CD8A, CTSD, LRP1, CD247, VAMP8, APOC1, S100A16, MGP, CEBPD, RABAC1, EFEMP1, SPRY1, SELENOM, CHI3L1, PTPN7, SMIM1, P4HB, SOD2, CFD, VMP1, MZT2B, PLAC9, SNAI2, NDN, ALDOA, IL7R, TNFAIP6, LUM, NNMT, ADGRL4, HSPB1, FBLN5, MMP11, GZMK, BGN, CPQ, NCF4, CCL4, ADGRE5, RAB13, PPDPF, GATA2, APP, TSPO, ISG20, ASPN, AKR1B1, AQP1, BST2, HLA-DRB1, PHLDA3, PDLIM4, FKBP11, PMP22, FCGR3A, MS4A7, C1QA, CTHRC1, MT2A, FKBP1A, THBS2, LITAF, GPSM3, MDK, GCSAML, GNG11, VPREB3, IL32, C12orf57, SERPINH1, FILIP1L, ENAH, S100A10, KIT, DUSP2, ITM2A, ACTA2, RAB34, TGFBI, COL12A1, TSPAN8, NPDC1, GPNMB, YWHAB, CTSL, SRP14, HPGD, H3-3B, TSC22D1, GAPDH, EGR1, COL1A1, ITM2C, COXFA4L3, CRIP2, GMPR, CD63, TPSD1, PTMS, CXCL12, SAMSN1, GJA1, ADAMTS1, TMSB10, COL18A1, SPON2, TBC1D10C, CD96, CRIP1, EFEMP2, CD27, IL2RB, COL14A1, SFRP1, FSCN1, POU2AF1, HSD11B1, CNN3, CYBA, RCN1, CTSS, CXCL6, SFRP2, SERPINE1, HINT1, IGFBP6, A2M, CD37, MS4A6A, GPR65, LGALS4, CSF2RB, ANTXR1, ASAH1, LAMA4, ERRFI1, IGF2, CFH, CCL4L2, CD3G, COTL1, S100A6, PLIN2, TYROBP, ALAS1, TSPAN4, BHLHE40, CLEC11A, CD44, GPX1, RAC1, PTPRC, CAVIN1, IRF8, PRELP, ANXA1, GZMB, PCOLCE, FYB1, IL18, ACAP1, RBP4, SEMA7A, ADIRF, MAOB, IGF1, LHFPL6, LAT2, CCL5, NFIC, NFKBIA, ADH1B, EGFL7, ADAM12, ALDH1A1, MS4A1, VKORC1, CYTIP, GMFG, ABL2, APOD, STK4, IGFBP5, HOPX, CALD1, COL8A1, TNFRSF13B, PSMB9, VCAN, TPM2, CPVL, CTSB, OGN, CRABP2, RPS16, OSTC, LOX, YBX3, LGALS3, PALLD, CNN1, THBS1, TSEN54, FRZB, PROCR, SDCBP, CD69, SVOPL, CXCL16, SGK1, PLVAP, C1QC, ELN, IER2, LMNA, NUPR1, FTL, POMP, COL4A2, C1S, ACOT7, RGS13, CTSH, SH2D1A, CTSW, ACTN1, CALM2, LIMD2, TAX1BP3, MFAP5, TPSAB1, FIBIN, TMEM176B, COL5A2, COL4A1, GZMA, PPIB, MZB1, COL3A1, APOBEC3C, RPS21, ELF3, PDLIM3, KRT1, CYB5R3, SLA, ARF4, HLA-DRA, GEM, LOXL2, TCF4, DDIT4, HPGDS, HCST, IFI6, S100A13, LAPTM5, ISG15, CAV1, CXCR6, HERPUD1, COL1A2, TNFRSF13C, HLA-A, PSAP, TXN, CLEC2B, ZFP36L2, CHST12, CXCL1, LGALS1, IGFBP7, MEF2C, COL6A2, S100A4
